Source: Rummagene, which extracts columns of genes from supplementary tables. Genes are given as human symbols even where the study used another organism, and not in the table's order.

Genes (13): AP2A1 AP3M2 CACNA1F CACNA1G CLTA DNM3 IQSEC1 ITGA3 STXBP3 SYT15 SYT17 SYT2 VAMP4
Column: Table_1.xlsx-Sheet1-Table_S1_Genes_encoding_targeting_proteins_known_or_predicted_to_participate_in_human_membrane_trafficking_or_remodeling

Genes (12): AP1M2 AP1S3 AP2A2 AP3D1 AP4S1 CACNA1S CLTB LMAN1 STX16 STX18 VAMP1 VPS33B
Column: Table_1.xlsx-Sheet1-Unnamed_1

Genes (13): AP1B1 CAV1 CLTC COPG2 HPS5 HUWE1 RAB3A STX11 STX17 STXBP5 SYT16 SYT7 VAMP2
Column: Table_1.xlsx-Sheet1-Unnamed_2

Genes (13): AP1AR AP2B1 AP3M1 AP4M1 CAV2 COPA DTNBP1 PREB RASA1 STX10 SYNRG SYT9 VAMP7
Column: Table_1.xlsx-Sheet1-Unnamed_3

Genes (13): AP1G1 CAV3 COPB1 COPE GBF1 PLIN3 SAR1A SNAP25 STXBP6 SYT1 SYT3 SYT6 VAPB
Column: Table_1.xlsx-Sheet1-Unnamed_4

Genes (13): ARF1 CDKN2A COPB2 COPZ1 DNM1 ESYT2 HPS3 RACGAP1 SNAP23 STX1A STX6 SYT4 VPS13B
Column: Table_1.xlsx-Sheet1-Unnamed_5

Genes (13): AP1S2 AP3S2 CACNA1A COPG1 DNM2 EHD4 HPS4 LYST STX3 STXBP4 SYT13 SYT5 VAMP3
Column: Table_1.xlsx-Sheet1-Unnamed_6

Genes (13): AP1G2 AP2M1 AP3B2 CACNA1B EHD3 ENG SEC24B SEC31A SNAP29 STX4 SYT14 SYT8 TBC1D15
Column: Table_1.xlsx-Sheet1-Unnamed_7

Genes (13): AP1M1 AP1S1 ARHGAP10 CACNA1C EHD2 SEC23A STX2 STX5 STX7 STX8 SYT10 SYT11 SYT12
Column: Table_1.xlsx-Sheet1-Unnamed_8

Genes (13): AP2S1 AP3B1 AP4B1 AP4E1 CACNA1D CACNA1I HPS1 HPS6 RGS6 SAR1B STX19 STX1B STXBP1
Column: Table_1.xlsx-Sheet1-Unnamed_9

Genes (12): AP3S1 ARHGAP32 ARHGAP33 CACNA1E CACNA1H COPZ2 EHD1 HSPA8 PTGES2 STX12 STXBP2 VAMP8
Column: Table_1.xlsx-Sheet1-Unnamed_10

Paper: PMC11922848
